Paper: PMC3181483
Gene lists read by software from the paper's tables and supplementary files (Rummagene). Names were converted to human gene symbols, whatever the organism studied; row order is not kept.

Column: emboj2011251s2.xls-proteinGroups-Unnamed_11
Caption: Supplementary Table 1
Genes (34): ALB, KRT1, KRT10, KRT13, KRT14, KRT15, KRT16, KRT2, KRT27, KRT3, KRT31, KRT32, KRT33A, KRT33B, KRT34, KRT35, KRT36, KRT37, KRT4, KRT5, KRT6A, KRT6B, KRT72, KRT77, KRT78, KRT80, KRT82, KRT83, KRT84, KRT85, KRT86, KRT9, KRTAP19-5, PRSS1

Column: emboj2011251s4.xls-proteinGroups-ENSEMBL
Caption: Supplementary Table 3
Genes (8): ALB, KRT1, KRT10, KRT2, KRT35, KRT5, KRT9, PRSS1
